Paper: PMC8527892
Source: Rummagene, which extracts columns of genes from supplementary tables. Genes are given as human symbols even where the study used another organism, and not in the table's order.

Column: supp2-3014798.xlsx-CoV-2_DEGs-The_following_table_provides_the_list_of_differentially_regulated_genes_identified_withing_the_CoV-2_dataset_at_a_a_adj_p_value_threshold_0_05; supp2-3014798.xlsx-FoldComparisions-Unnamed_12
Genes (335): ACSL1 ACTN1 ADAM32 ADAM8 ADD3 ADRB2 ALDH1A3 ALDH3A1 ALOX15B ANGPTL4 ANKAR ANXA1 ANXA3 AQP3 ASS1 ATG9B B4GALT1 BCL2A1 BCL3 BID BIRC3 BLNK BMP2 BPGM BST2 C1QTNF1 C1S C3 CALML3 CCDC14 CCL20 CD109 CD82 CD86 CDA CDC25B CDC42EP2 CDCP1 CDH10 CENPA CFB CKAP2 CLCA2 COL8A1 COXFA4L3 CPA4 CRCT1 CREG2 CSF2 CSF3 CSTB CTDSPL CTSH CXCL1 CXCL14 CXCL16 CXCL2 CXCL3 CXCL5 CXCL6 CYP27B1 CYP4F3 DBP DEK DRAM1 DST DTD2 DTX2 DTX3L DUSP10 DUSP4 EDN1 EFCAB7 EFNA1 EGFL6 EHD1 ENDOD1 EPHA2 EPHA4 EPSTI1 ERRFI1 ETS1 EXPH5 EXTL2 F3 FAM167A FAT2 FAT4 FDPS FEZ1 FGF1 FKBP5 FLNB FLRT3 FOSL1 FOXO1 FXYD5 G0S2 GABRP GBP5 GBP6 GCLC GJB2 GPNMB GPSM2 GULP1 HAS3 HBEGF HCAR3 HDGF HELZ2 HEPHL1 HK2 HSD11B1 HYI ICAM1 IDI1 IER3 IFI27 IFI44 IFI44L IFI6 IFIH1 IFIT1 IFIT3 IFITM1 IFITM10 IFITM3 IFNGR1 IKBKE IL1A IL1B IL32 IL36G IL6 IL6R IL7R INHBA IRAG2 IRAK2 IRF2BPL IRF7 IRF9 ITGA5 ITGB3 IVL KCNMA1 KCTD11 KRT15 KRT17 KRT23 KRT24 KRT4 KRT6B KRT75 KYNU LAMB3 LAMC2 LCA5 LCN2 LDLR LGI3 LIF LTB LXN LY6D MAF MAFF MAP3K8 MAP7D2 MCOLN3 MICAL2 MMP1 MMP9 MN1 MRGPRX3 MTSS1 MTUS1 MX1 MX2 MXRA5 MYEOV MYLK NAMPT NANOS1 NCCRP1 NCF2 NEDD9 NEURL1B NFKB1 NFKB2 NFKBIA NFKBIZ NIBAN1 NID1 NR1D2 NR2F2 NRCAM NRP1 NT5DC3 OAS1 OAS2 OAS3 OLFML2A OSBP2 OTUB2 P2RY6 PADI3 PARP12 PARP9 PBX1 PCDH7 PDCD4 PDE5A PDGFB PDK4 PDZK1IP1 PGLYRP4 PI3 PLAT PLAU PLAUR PLSCR1 POU2F2 PPARGC1A PPP1R15A PRDM1 PRELID1 PRKACB PRODH PROS1 PRSS23 PRSS3 PTAFR PTGS2 PTPRZ1 RAB15 RAB30 RBM20 RELB RFTN1 RHCG RHOF RHOV RND1 RPL9 S100A12 S100A7 S100A8 S100A9 S100P SAA1 SAA2 SACK1A SAMD4A SAMHD1 SEMA7A SERPINA3 SERPINB1 SERPINB13 SERPINB2 SERPINB8 SESN3 SGPP2 SH3RF2 SLC11A2 SLC25A37 SLC26A2 SLC43A3 SLC6A14 SLITRK6 SLPI SMAD3 SMTN SOCS3 SOD2 SOX6 SPARC SPRR1A SPRR2A SPRR2D SPRR2E SPTLC3 STAP2 STAT1 STAT5A STC1 STON1 SYTL5 TAP1 TCF4 TCN1 TFCP2L1 TFPI2 TGM1 TGM2 THBD TIMP3 TLCD1 TLR2 TMT1A TNC TNF TNFAIP2 TNFAIP3 TNFRSF10A TNFSF14 TNIP1 TP53INP1 TRAF3 TRIML2 TSC22D3 TUBA1A TUBA1B TUBA1C TUBA4A TUBB TUBB3 TUBB4B TYMP UBE2L6 USB1 VAV3 VEGFA VNN1 VTCN1 WNT7A WWC1 XAF1 XDH ZBED2 ZC3H12A ZCCHC10 ZNF488 ZSWIM4

Column: supp2-3014798.xlsx-FoldComparisions-Unnamed_3
Genes (1736): ABCD1 ABHD10 ABHD14B ABHD5 ABI2 ACKR1 ACO1 ACOX1 ACP6 ACSL5 ACTR3B ADAR ADCK2 ADD3 ADGRA3 ADH5 ADM ADPRM ADPRS ADRB2 AEN AFF1 AGAP1 AGBL5 AGFG2 AGO1 AGPAT1 AGPAT5 AGRN AHNAK2 AIDA AIM2 AJUBA AK3 AKAP7 AKR1C1 AKR1C2 AKTIP ALDH18A1 ALDH5A1 ALG10B ALG6 ALKBH2 ALS2CL AMBN AMD1 AMOT ANGPTL4 ANKFY1 ANKIB1 ANKLE2 ANKRD28 ANKRD37 ANXA2R AP3M2 AP3S2 AP5S1 APBB2 APC APH1B APOBEC3A APOBEC3B APOBEC3F APOBEC3G APOL1 APOL2 APOL3 APOL6 APPL2 AQP3 ARB2A ARHGAP19 ARHGAP35 ARHGEF37 ARHGEF39 ARID5A ARK2N ARL1 ARL16 ARL17A ARL2BP ARL3 ARL5B ARL6IP5 ARLN ARMC6 ARMCX1 ARMCX3 ARMCX5 ARMCX6 ARNT ARRB2 ARRDC3 ARVCF AS3MT ASB1 ASB8 ASNS ASPH ASRGL1 ATF3 ATG10 ATG2B ATG4C ATL3 ATP10D ATP11B ATP1B1 ATP23 ATP5MJ ATP6V0A1 ATP6V1C1 ATP6V1E2 ATP7A ATPSCKMT ATRN ATXN7 AUP1 AURKA AZI2 B2M B4GALT5 B4GALT6 BAG1 BAIAP3 BATF2 BAZ1A BBC3 BBX BCAT2 BCKDHB BCL2L11 BCL2L13 BCL6 BDNF BHLHE40 BIRC2 BIRC3 BIRC5 BIVM BKGD BLOC1S6 BLZF1 BMF BMPR2 BPHL BPIFB4 BRI3BP BRSK2 BST2 BTBD7 BTC BTN2A1 BTN3A1 BTN3A2 BTN3A3 C10orf53 C12orf60 C17orf58 C1GALT1 C1R C1S C1orf115 C21orf91 C22orf39 C3orf38 C4A C4B C4orf33 C6orf62 C8orf58 C9orf40 CABLES2 CABYR CACNA1G CACNA1I CACNG6 CADM3 CALCOCO2 CALCRL CALN1 CALU CAMK1 CAMK2D CAMK2G CAMSAP1 CAP2 CAPN7 CARD16 CARD6 CARD8 CASP1 CASP4 CASP7 CASP8 CAST CAVIN2 CBR3 CBR4 CBX5 CBX7 CCBE1 CCDC125 CCDC14 CCDC152 CCDC191 CCDC34 CCDC61 CCDC80 CCDC88A CCDC97 CCDC9B CCHCR1 CCL1 CCL2 CCL5 CCN2 CCNB2 CCND3 CCNDBP1 CCNE1 CCNE2 CCNF CCNL2 CD164 CD274 CD302 CD320 CD40 CD47 CD68 CDAN1 CDC14B CDC25C CDCA2 CDCA8 CDHR4 CDIN1 CDK16 CDK17 CDK18 CDK5RAP2 CDKL2 CDKN1A CDKN1C CDKN2B CDKN3 CDNF CDON CEACAM1 CEBPD CELSR2 CENPA CENPE CENPP CENPU CEP128 CEP20 CEP350 CEP68 CEP70 CEP78 CERK CFB CFH CFL2 CFLAR CGAS CGN CH25H CHEK1 CHKA CHKB CHML CHMP5 CHN2 CHORDC1 CHRNA5 CHSY1 CIBAR1 CIDEB CIMAP1B CIRBP CIT CKAP5 CLCN3 CLCN5 CLDN1 CLDN11 CLEC2B CLGN CLMB CLMP CLN3 CLTRN CMBL CMPK2 CMTM4 CMTR1 CNDP2 CNKSR1 CNNM3 CNP COA1 COG3 COL16A1 COL17A1 COL8A1 COP1 COQ9 CORO2A COX19 CPA4 CPEB2 CPEB3 CPSF6 CPT1B CREB3L2 CREBRF CROT CRPPA CSAD CSRNP1 CSRP2 CST3 CTBP2 CTNS CTSC CTSH CTSO CTU2 CUL3 CUL4B CUX1 CXADR CXCL1 CXCL10 CXCL11 CXCL14 CXCL16 CXCL2 CXCL8 CXXC5 CXorf38 CYB561A3 CYB561D1 CYB5D2 CYB5R1 CYLD CYP1B1 CYP20A1 CYP2J2 CYP4A11 CYP4V2 CYREN CYTH1 DAPP1 DBN1 DBP DCAKD DCLRE1C DCP1A DDO DDX24 DDX27 DDX60 DDX60L DEMA1 DENND3 DENND4A DENND5A DEPDC1 DEPDC1B DEPDC4 DESI2 DGCR2 DGLUCY DHDH DHFR DHRS11 DHX58 DICER1 DIXDC1 DKK3 DLG1 DLK2 DMXL2 DNAAF10 DNAJA1 DNAJB5 DNAJC10 DNM1 DNPEP DOCK4 DOK4 DONSON DRAM2 DSCC1 DSEL DSN1 DSP DTD2 DTL DTNA DTX3L DTX4 DUSP1 DUSP22 DUSP6 DYNLT1 DZIP1L E2F2 E2F8 ECHDC2 EDN1 EDNRA EEF1A1 EEF1AKMT2 EEIG1 EEIG2 EFCAB11 EFHD1 EFR3A EHD4 EIF1B EIF2AK2 EIF4EBP2 ELF1 ELMOD2 ENAH ENDOD1 ENKD1 ENSA ENTPD4 ENY2 EPB41L4B EPN3 EPPK1 EPSTI1 ERAP1 ERAP2 ERBB2 ERMP1 ERRFI1 ETF1 ETS2 ETV6 ETV7 EVI5L EXO1 EXOC3L1 EXOC6 EXT1 EYA2 F3 FAABTP FADS1 FAHD2A FAM117A FAM120AOS FAM120B FAM168B FAM171A1 FAM171B FAM20B FAM8A1 FANCG FARP1 FAT2 FBLN1 FBXL18 FBXL20 FBXO11 FBXO21 FBXO32 FBXO6 FBXW11 FCF1 FDXR FECH FGF2 FGFR2 FGFR4 FHL3 FKBP4 FKBP5 FLI1 FLRT2 FLT3LG FMR1 FNBP1 FNDC3B FOCAD FOS FOXA1 FOXO1 FOXRED2 FRMD6 FST FUCA1 FUOM FYB1 FYTTD1 FZD2 FZD5 FZD7 GAB1 GABRE GADD45B GALNT11 GALNT12 GARIN3 GAS1 GAS7 GATA2 GATA6 GATAD1 GATAD2A GBP1 GBP2 GBP3 GBP4 GBP5 GBP6 GBP7 GBX1 GCH1 GCNT1 GCOM1 GDE1 GDF11 GDF15 GDF6 GDPD1 GET1 GET4 GGA1 GGCX GID8 GIGYF2 GINS2 GINS4 GIT2 GJC1 GK GLCE GLG1 GLI3 GLIS3 GLMN GLRB GLRX GLRX5 GLS GLS2 GLTP GMPR GNB4 GNG2 GNL3L GNPDA1 GNPDA2 GOLGA6L4 GORASP2 GOT1 GPAM GPATCH11 GPR155 GPR180 GPR39 GPRASP2 GPRC5A GPX8 GRAP2 GRB10 GRINA GRK3 GSAP GSDMD GSPT1 GSPT2 GSTA4 GTF2IRD1 GTPBP1 GTPBP2 GTPBP3 GUCD1 GUF1 GUK1 GYG2 GYPB H2AZ2 HACL1 HAMP HAS3 HAUS2 HBQ1 HBS1L HCAR2 HDAC9 HDDC3 HDLBP HDX HEATR5A HEG1 HELZ HELZ2 HEMK2 HERC5 HERC6 HES1 HES4 HES6 HEXD HHIP HIVEP1 HJURP HK2 HLA-A HLA-B HLA-C HLA-DPB1 HLA-E HLA-F HLCS HMGB3 HMGCL HMMR HNRNPA0 HOOK3 HOXC10 HS1BP3 HS3ST1 HSDL1 HSH2D HSPA1A HSPA1B HSPA2 HYCC1 ID1 ID3 IDO1 IER2 IER5L IFI16 IFI27 IFI27L1 IFI30 IFI35 IFI44 IFI44L IFI6 IFIH1 IFIT1 IFIT2 IFIT3 IFIT5 IFITM1 IFITM2 IFITM3 IFNB1 IFNL1 IFNL2 IFT46 IFTAP IGFBP2 IGFBP3 IGFL1 IGIP IGSF9 IL10RB IL15 IL15RA IL1A IL1B IL1R1 IL22RA1 IL6 IL6R IL7 IMPA2 IMPACT IMPDH2 INIP INPP4A INPP5A INSR INTS12 INTS3 IPO9 IQCN IQSEC1 IRAK1BP1 IRF1 IRF2 IRF2BP2 IRF6 IRF7 IRF8 IRF9 ISG15 ISG20 ISOC1 ITGA2 ITGAE ITGBL1 ITM2B ITSN1 JADE1 JADE2 JAG2 JAK2 JRK JUN JUNB KANK2 KAT2A KATNA1 KATNAL1 KBTBD2 KCMF1 KCNIP2 KCNJ2 KCNMB4 KCNN4 KCP KCTD10 KDELR3 KDM3A KDM5D KIAA0040 KIAA0232 KIAA0513 KIAA1549 KIAA1671 KIF20A KIF3A KIF5C KITLG KLF4 KLF6 KLHDC2 KLHDC8B KLHL12 KLHL13 KLHL15 KLHL23 KLHL24 KLHL27 KLHL4 KMT5B KNL1 KRABD3 KRABD5 KRCC1 KRT6A KRT6B KRT80 KRTAP10-5 KRTAP10-9 KRTAP9-8 LAMP3 LAP3 LAPTM5 LARP6 LBH LDLRAP1 LEMD3 LETM2 LGALS3BP LGALS8 LGALS9 LGMN LHX6 LIAS LIFR LIMA1 LIPA LIPE LIPG LLPH LMBR1 LMCD1 LMO2 LNPEP LNPK LOX LOXL1 LPAR6 LPGAT1 LPXN LRATD2 LRIG1 LRPPRC LRRC20 LRRC41 LRTOMT LTAP1 LTC4S LY6E LYRM2 LYRM7 LYSMD1 LYSMD2 MAD2L1BP MAFB MAFF MAMLD1 MAN2A2 MANEAL MAP2 MAP2K6 MAP3K14 MAP3K20 MAP3K5 MAP3K7CL MAP7D3 MAPK8IP2 MAPKAP1 MASTL MATCAP2 MAVS MB21D2 MBD5 MCL1 MCM10 MCM2 MDFIC MDH2 MDN1 MED25 MEGF6 MEGF9 MEIS2 MEPCE MEST MET METTL9 MFF MFSD12 MGARP MGLL MIB1 MIOS MITF MKI67 MKKS MLKL MLLT11 MMAA MMAB MN1 MNS1 MOB3C MORN4 MOSPD1 MOSPD3 MOV10 MPC2 MPDZ MPP7 MREG MRPL19 MRPL30 MRPS16 MSR1 MT1M MTCL2 MTERF2 MTFMT MTMR12 MTMR2 MTMR3 MTOR MTPAP MTURN MTX3 MUC1 MVP MX1 MX2 MXD3 MXD4 MYADM MYC MYCBP2 MYD88 MYEF2 MYL9 MYLK MYO5A N4BP1 N4BP2 NAA40 NADK NALCN NAMPT NANOS1 NAP1L1 NAPA NARS2 NASP NATD1 NAXE NBN NBPF1 NCOA7 NDFIP1 NDFIP2 NDRG1 NDRG3 NDRG4 NDUFV3 NEBL NECTIN2 NEDD9 NEK2 NEK7 NEK9 NEURL1B NEXN NFATC2IP NFE2L3 NFIA NFIX NFKBIA NFKBIZ NFYA NGEF NID1 NID2 NIN NIPBL NIPSNAP3A NISCH NKX3-1 NLRC5 NME5 NMI NMT2 NMU NNT NOD1 NOX5 NPR3 NR2C1 NREP NRP1 NSD2 NSMAF NT5C2 NT5C3A NT5DC2 NT5E NTF4 NTN5 NTNG2 NTRK3 NUB1 NUDCD1 NUDT18 NUDT8 NUP43 NUS1 NXPE3 OARD1 OAS1 OAS2 OAS3 OASL ODAD2 ODC1 OGFR OIP5 OLFML2A OPA1 OPTN OR11A1 OR2A12 OR2A14 OR56A3 ORAI2 ORAI3 ORC5 OSCP1 OSMR OTUD1 OTUD3 OTULIN P3H3 PAAF1 PABIR3 PAFAH1B1 PAGE4 PAIP2B PAK6 PANX1 PAPSS2 PAQR8 PARD6A PARD6G PARP1 PARP10 PARP12 PARP14 PARP3 PARP4 PARP8 PARP9 PARPBP PARVA PATL1 PBDC1 PBLD PBX4 PC PCDH17 PCGF5 PCM1 PCSK9 PCYOX1 PCYOX1L PCYT1A PDCD1LG2 PDCD6 PDGFA PDGFC PDGFRL PDK2 PDK3 PDLIM1 PDXK PDZD2 PELI2 PELI3 PELO PEX1 PEX11A PEX6 PFKFB2 PFKFB4 PGAM1 PGBD4 PGPEP1 PHACTR2 PHACTR3 PHACTR4 PHC1 PHC2 PHF11 PHF20 PHF20L1 PHKA2 PHLDA3 PHOSPHO2 PI4K2B PIAS2 PIF1 PIGO PIGQ PIGV PIGY PIH1D2 PIK3CB PIMREG PINK1 PKIA PKMYT1 PKNOX1 PLA2G12A PLAAT4 PLAG1 PLAU PLAUR PLB1 PLCXD1 PLD5 PLEKHA4 PLEKHG4 PLEKHM3 PLIN4 PLK1 PLLP PLPP1 PLSCR1 PLSCR3 PLSCR4 PMAIP1 PMEPA1 PML PMM2 PMP22 PMS2 PNPT1 POGZ POMGNT1 PPCS PPIL1 PPL PPM1H PPM1K PPP1CC PPP2R5E PPP4R3B PPWD1 PRADC1 PRAG1 PRAMEF1 PRC1 PRELID2 PREPL PRICKLE2 PRICKLE3 PRIM1 PRKAR2A PRKCA PRKD2 PRKG1 PRKRA PROCR PROM2 PRR15 PRRT3 PRSS23 PRTFDC1 PSAT1 PSD3 PSMB10 PSMB8 PSMB9 PSME1 PSME2 PSORS1C1 PSPH PSRC1 PSTPIP2 PTGR3 PTGS1 PTK2B PTP4A2 PTPN21 PTX3 PVR PWWP3B PXMP2 PXMP4 QSER1 R3HDM1 RAB15 RAB20 RAB22A RAB31 RAB36 RAB3B RAB40B RAB42 RAB43 RAB4A RABGAP1L RAD18 RAD51B RAD51C RADX RAPGEFL1 RASGRP3 RASSF4 RBBP8 RBBP9 RBCK1 RBL1 RBM11 RBM12 RBM24 RBM43 RBMS2 RBMS3 RBMX RBMXL1 RBPMS2 RCCD1 RCN2 RDH10 REC8 REEP2 RERG RETREG1 RETREG2 RETSAT RFC3 RFC5 RFLNB RFNG RFX5 RGL1 RGMB RGS2 RGS20 RHBDF2 RHEBL1 RHNO1 RHOF RHOQ RHOT1 RICTOR RIGI RIMS2 RIMS3 RIPK1 RMDN1 RND3 RNF114 RNF125 RNF130 RNF14 RNF149 RNF166 RNF19B RNF213 RNF24 RNF31 RNFT1 RNFT2 RNGTT RPL27A RPP25L RPS26 RPS6KA1 RPS6KL1 RPUSD3 RRAGD RRBP1 RRM2B RRP8 RSAD2 RSKR RSPH9 RTKN2 RTL5 RTL6 RTN3 RTN4IP1 RTP4 RUBCN RUMY1 RUNX3 RWDD2A RXYLT1 S1PR3 SAA1 SACS SALL2 SAMD5 SAMD9 SAMD9L SAMHD1 SAPCD2 SAT2 SBNO1 SCAI SCAMP1 SCARB2 SCD SCD5 SCEL SCIN SCO2 SCOC SDC2 SECTM1 SEH1L SEMA3A SEMA3E SEPHS1 SEPTIN4 SEPTIN8 SERBP1 SERPINA3 SERPINB3 SERPINB4 SERPINB9 SERPINE1 SERPINF1 SERTAD1 SESTD1 SETD3 SETD7 SFR1 SFSWAP SFXN2 SFXN3 SGK1 SGO1 SGO2 SGPP1 SH3BGR SH3BGRL SH3BP4 SH3BP5 SH3D19 SH3GLB1 SHANK3 SHF SHFL SHISA5 SHISA9 SHMT1 SHROOM2 SHROOM3 SIDT1 SIK1 SIK2 SIPA1L1 SIPA1L2 SIX1 SLC12A6 SLC15A3 SLC16A1 SLC16A14 SLC22A17 SLC22A23 SLC22A4 SLC23A2 SLC25A16 SLC25A22 SLC25A28 SLC25A30 SLC26A2 SLC29A3 SLC2A12 SLC30A1 SLC30A5 SLC30A9 SLC31A2 SLC35B4 SLC35E3 SLC35G1 SLC37A4 SLC38A2 SLC38A7 SLC39A4 SLC45A4 SLC46A1 SLC46A3 SLC47A1 SLC7A11 SLC7A2 SLC9A6 SLCO4C1 SLCO5A1 SLF2 SLFN11 SLFN12 SLFN13 SLFN5 SLITRK5 SMAD2 SMAD3 SMAD5 SMARCA5 SMARCAD1 SMCHD1 SMCO4 SMIM14 SMIM3 SMO SMU1 SNAI2 SNAP47 SNCA SNRNP48 SNRPG SNRPN SNX10 SNX30 SNX7 SOBP SOCS1 SOCS2 SOCS3 SOCS5 SOD2 SORL1 SORT1 SOS2 SOWAHC SOX7 SOX9 SP100 SP110 SP140 SP140L SPACA9 SPAG16 SPAG5 SPATA2 SPATS2L SPC24 SPC25 SPCS3 SPDL1 SPICE1 SPOPL SPRY1 SPSB1 SPSB2 SPTLC2 SQOR SRGAP2 SRSF1 SRSF11 SRSF12 SRSF8 SSR1 SSX2IP ST6GALNAC2 STAM STAMBPL1 STARD13 STARD4 STARD5 STAT1 STAT2 STAT3 STAT6 STC1 STC2 STEAP1 STK17A STK36 STK39 STOX1 STX11 STX17 STX1A STXBP5 STYX SULT1E1 SUMF1 SUN2 SUV39H2 SVIP SWI5 SYN2 SYNJ2 SYNM SYNPO SYT14 TACC1 TACSTD2 TADA3 TAF11 TAF12 TAF9B TANGO2 TAP1 TAP2 TAPBP TAPBPL TARDBP TBC1D10A TBC1D14 TBC1D7 TBCC TBL1XR1 TBX1 TBXT TCF7 TCF7L2 TCFL5 TCIRG1 TCP11 TDRD7 TDRKH TEFM TENT5A TET1 TET3 TEX15 TEX261 TFDP2 TFRC TGFB2 TGIF1 TGM2 THBD THBS1 THEMIS2 THOP1 THRB THY1 TIAM1 TIFA TIGAR TIMM10B TIMM8A TIMP3 TIPE1 TLE4 TLK2 TLL1 TLR2 TLR3 TM7SF2 TM9SF3 TMC7 TMEM102 TMEM106B TMEM106C TMEM107 TMEM109 TMEM117 TMEM123 TMEM138 TMEM139 TMEM140 TMEM158 TMEM168 TMEM170B TMEM171 TMEM181 TMEM184C TMEM218 TMEM25 TMEM33 TMEM38B TMEM40 TMEM50A TMEM62 TMEM68 TMT1A TMTC1 TNFAIP2 TNFAIP3 TNFAIP6 TNFAIP8 TNFRSF10A TNFRSF10D TNFRSF14 TNFRSF25 TNFSF10 TNFSF13 TNFSF13B TNIP1 TNKS TNPO3 TNRC6B TOM1L1 TOM1L2 TOP2A TOR2A TOX2 TP53INP1 TPCN1 TPM1 TRA2B TRADD TRAK1 TRAK2 TRANK1 TRERF1 TREX1 TRIB1 TRIB2 TRIM14 TRIM16 TRIM2 TRIM21 TRIM22 TRIM25 TRIM26 TRIM34 TRIM38 TRIM41 TRIM45 TRIM5 TRIM52 TRIM56 TRIM6 TRIM69 TRIM73 TRMT10A TROAP TSC22D1 TSHZ1 TSPAN6 TTC14 TTC28 TTC3 TTC39B TTPAL TUBB3 TXNIP TXNRD2 TYMP TYW3 UBA52 UBA7 UBAP2 UBE2G1 UBE2L6 UBE4B UBL3 UBR5 UBR7 UCMA UCP2 UFSP2 UNC119B UNC93B1 UNKL UPF3B UQCC2 URB1 USF1 USP12 USP13 USP15 USP18 USP19 USP20 USP22 USP25 USP28 USP31 USP37 USP42 USP46 USP47 USP7 UXS1 VASH2 VASN VCAN VEGFC VEZF1 VHL VLDLR VPS26B VRK2 VTI1B WARS1 WASHC4 WDFY2 WDR13 WDR33 WDR35 WDR37 WDR6 WDR76 WHAMM WNK1 WWC2 XAF1 XDH XIAP XKR9 XPR1 XRN1 YAF2 YEATS2 YLPM1 YPEL1 YPEL2 YRDC YY1 ZBED3 ZBED8 ZBP1 ZBTB10 ZBTB20 ZBTB42 ZBTB48 ZC3H12C ZC3H6 ZC3HAV1 ZCCHC14 ZCCHC2 ZDHHC7 ZEB1 ZFP36 ZFP69B ZFP90 ZFPM2 ZFYVE19 ZHX3 ZKSCAN1 ZKSCAN5 ZMAT3 ZMYM2 ZMYND11 ZNF107 ZNF148 ZNF182 ZNF215 ZNF226 ZNF286A ZNF287 ZNF296 ZNF318 ZNF331 ZNF350 ZNF362 ZNF365 ZNF483 ZNF507 ZNF514 ZNF519 ZNF546 ZNF556 ZNF557 ZNF589 ZNF606 ZNF618 ZNF652 ZNF658 ZNF664 ZNF677 ZNF714 ZNF771 ZNF772 ZNF782 ZNF785 ZNF791 ZNF800 ZNF827 ZNF83 ZNF880 ZNFX1 ZNRF1 ZNRF2 ZRANB1 ZSCAN18 ZSCAN26 ZXDC ZYG11B ZZEF1

Column: supp2-3014798.xlsx-FoldComparisions-Unnamed_6
Genes (207): ACO1 ACSL1 ADAR ANGPTL4 APOL1 APOL3 APOL6 ARB2A ARVCF BIRC3 BST2 CCL5 CELF2 CMPK2 CPA4 CRIM1 CXCL10 CXCL11 CXXC5 DDX60 DDX60L DHX58 DPP6 DTX3L EDN1 EGR1 EIF2AK2 ELAPOR1 EMSY EPN3 EPSTI1 F3 FGF2 FOS FOSL1 FST G0S2 GBP1 GBP3 GBP4 GLRB GLRX GOLGA6L4 GPATCH11 GRB10 HCAR2 HDAC9 HELZ2 HERC5 HERC6 HES4 HMGA2 HNRNPA0 HSH2D ID1 IER2 IFI16 IFI27 IFI35 IFI44 IFI44L IFI6 IFIH1 IFIT1 IFIT2 IFIT3 IFIT5 IFITM1 IFNB1 IL15RA IL1A IL1B IL6 INSIG1 IRAK4 IRF1 IRF7 IRF9 ISG15 ISG20 JUNB KCNQ2 KLF16 KLF4 KLF6 KLF7 KRT6A KRT6B LAMB3 LAMP3 LAP3 LIF LMBR1 LRIG1 LZTS1 MACO1 MAFF MAN1A2 MAP4K4 MASTL MATN4 MEST MLLT11 MUSTN1 MX1 MX2 MYD88 MYLIP MYLK N4BP1 N4BP2 NCOA7 NFKBIA NFKBIZ NFYA NGEF NLRC5 NMI NOTCH4 NT5E OAS1 OAS2 OAS3 OASL OGFR PALS1 PARP10 PARP12 PARP14 PARP9 PCDHB5 PDE8B PDLIM7 PHACTR3 PHF11 PHLDA1 PLAUR PLCB4 PLSCR1 PMAIP1 PML PNPT1 PPL PPM1K PSMB9 PTPRG REC8 RETREG1 RGMB RIGI RNF213 RSAD2 RTKN RTP4 RUFY2 SAMD9 SAMD9L SAMHD1 SCEL SDC2 SDC4 SERPINE1 SHANK2 SHFL SHISA5 SIK2 SLC25A28 SLFN5 SNAI2 SORL1 SOWAHC SOX9 SP100 SP110 SPOCK1 STAT1 STAT2 TAP1 TDRD7 TENT5A THEMIS2 TIMP4 TM7SF2 TMEM170B TMT1A TNFAIP3 TNFRSF10D TNFSF10 TPPP TRIM14 TRIM21 TRIM22 TRIM25 TRIM5 TRIM56 TSPAN12 TUBGCP3 UBE2L6 UBE4B UCP2 USP18 USP20 VEGFC XAF1 ZC3HAV1 ZCCHC2 ZNFX1

Column: supp2-3014798.xlsx-ClusteringResults-Unnamed_1
Genes (267): ACSL1 ACTN1 ADAM8 ADD3 ADRB2 ALDH1A3 ALDH3A1 ALOX15B ANGPTL4 ANKAR ANXA1 AQP3 ASS1 B4GALT1 BCL2A1 BCL3 BID BIRC3 BLNK BMP2 BPGM BST2 C1S C3 CALML3 CCL20 CD109 CD86 CDA CDC25B CDC42EP2 CDCP1 CDH10 CENPA CFB CKAP2 CLCA2 COL8A1 COXFA4L3 CPA4 CSF2 CSF3 CSTB CTDSPL CTSH CXCL1 CXCL14 CXCL16 CXCL2 CXCL3 CXCL5 CXCL6 CYP27B1 CYP4F3 DBP DST DTX2 DTX3L DUSP10 DUSP4 EDN1 EFCAB7 EHD1 EPHA2 EPHA4 ERRFI1 ETS1 EXPH5 EXTL2 F3 FAM167A FAT4 FDPS FEZ1 FGF1 FKBP5 FLNB FLRT3 FOSL1 FOXO1 G0S2 GBP5 GBP6 GPNMB GPSM2 GULP1 HBEGF HCAR3 HDGF HELZ2 HK2 HSD11B1 HYI ICAM1 IDI1 IER3 IFI27 IFI44 IFI44L IFI6 IFIT1 IFIT3 IFITM1 IFITM3 IFNGR1 IKBKE IL1A IL1B IL32 IL36G IL6 IL6R IL7R INHBA IRAG2 IRAK2 IRF2BPL IRF7 IRF9 ITGA5 ITGB3 IVL KCNMA1 KRT15 KRT17 KRT23 KRT24 KRT4 KRT6B KRT75 KYNU LAMB3 LAMC2 LCA5 LCN2 LDLR LGI3 LTB LXN LY6D MAF MAFF MAP3K8 MICAL2 MMP1 MMP9 MTSS1 MTUS1 MX1 MX2 MYLK NCF2 NEDD9 NEURL1B NFKB1 NFKB2 NFKBIA NFKBIZ NID1 NOS1 NR1D2 NR2F2 NRCAM NRP1 OAS1 OAS2 OAS3 OSBP2 OTUB2 P2RY6 PARP12 PARP9 PBX1 PDCD4 PDE5A PDGFB PDK4 PGLYRP4 PI3 PLAT PLAU PLAUR PLSCR1 POU2F2 PPARGC1A PPP1R15A PRDM1 PRELID1 PRKACB PRODH PROS1 PRSS23 PRSS3 PTAFR PTGS2 PTPRZ1 RAB15 RAB30 RELB RHOF RHOV RND1 RPL9 S100A12 S100A7 S100A8 S100A9 S100P SAA1 SAMHD1 SEMA7A SERPINB1 SERPINB13 SERPINB2 SERPINB8 SESN3 SGPP2 SLC11A2 SLC25A37 SLPI SMAD3 SMTN SOCS3 SOD2 SOX6 SPARC SPTLC3 STAP2 STAT1 STAT5A STON1 TAP1 TCF4 TCN1 TGM1 TGM2 THBD TIMP3 TLR2 TMT1A TNC TNF TNFAIP2 TNFAIP3 TNFRSF10A TNFSF14 TNIP1 TP53INP1 TRAF3 TSC22D3 TUBA1A TUBA1B TUBA1C TUBA4A TUBB TUBB3 TUBB4B TYMP UBE2L6 VAV3 VEGFA VNN1 VTCN1 WNT7A WWC1 XAF1 XDH
